Paper: PMC13680502
Source: Rummagene, which extracts columns of genes from supplementary tables. Genes are given as human symbols even where the study used another organism, and not in the table's order.

Column: 41398_2026_4289_MOESM3_ESM.xlsx-Table_S4-Table_S4_Significant_DEGs_of_PTSD_vs_Control_T1_unstimulated
Genes (18): ASGR2 CARMIL1 CEACAM4 CRYZ CSPG4 FHL1 GEM GGACT GPC4 HAGHL NRIP3 PAQR5 PCDHGC3 SLC12A8 TIE1 TRIM9 USP2 ZBTB25
